Source: Rummagene, which extracts columns of genes from supplementary tables. Genes are given as human symbols even where the study used another organism, and not in the table's order.

Genes (30): ADAM9, AKT3, APP, BCL2, BMI1, BRCA1, CADM1, CCND1, CCND2, CCNE1, CDK6, CDKN1A, CHORDC1, CHUK, E2F1, E2F3, HMGA1, HMGA2, IFNG, IGF1R, PTEN, PTGS2, PURA, RB1, RBL1, RBL2, SMAD7, STAT3, VEGFA, WEE1
Column: fimmu-09-00463.nxml--Target_gene
Caption: up and down regulated miRNAs. The miRNAs and their targets are described in Tables 4–**8**  List of genes that were potentially targeted by two or more differentially expressed miRNAs among the nine downregulated miRNAs in LP vs. HS bloodCCND1BCL2PURAAPPCCND2CCNE1PTENRB1WEE1ADAM9AKT3BMI1BRCA1CADM1CDK6CDKN1ACHORDC1CHUKE2F1E2F3HMGA1HMGA2IFNGIGF1RPTGS2RBL1RBL2STAT3SMAD7VEGFA

Paper: PMC5854644
